Gene lists read by software from the paper's tables and supplementary files (Rummagene). Names were converted to human gene symbols, whatever the organism studied; row order is not kept.

Genes (99): CCL20, KCTD12, MRC1, TIMP1, GBP1, CLEC7A, PLIN2, CD44, ACP5, CD209, C1QB, PNRC1, NINJ1, DAB2, STAB1, G0S2, NPC2, LPAR6, IDO1, VSIG4, FTH1, GLUL, C5AR1, FCER1G, MS4A7, TNF, MT2A, CXCL2, HSPB1, ZNF331, SLC40A1, PSAP, C1QC, CD14, AQP9, CPM, ISG15, CXCL9, CCL3L3, ZFAND5, S100A6, S100A8, SOD2, CCL4, CFD, TFRC, PTGS2, CTSD, BCL2A1, TNFAIP8, AIF1, CSTB, FCGRT, C1QA, S100A11, ITM2B, LIPA, PRDX1, CXCL10, CCL3, PLAUR, COXFA4L3, NFKBIA, CD163, IER3, LGMN, CTSC, CCL4L2, S100A10, CTSS, CTSB, PLD3, CSF1R, WTAP, CXCL3, SNX10, SDS, PDK4, IL1RN, S100A9, CXCL8, MAFB, FGL2, SLCO2B1, SELENOP, INHBA, HES1, FTL, CTSL, CD63, VMO1, FOS, THBS1, TNFAIP6, ASAH1, MS4A6A, MS4A4A, IL1B, FCN1
Column: 41467_2025_57570_MOESM7_ESM.xlsx-Top50_MacrophageMarkers_Fig_2k-geneHuman

Genes (1477): SGK1, CD37, CLIC3, FKBP2, ATP6V1F, APRT, MT2A, PCLAF, SEC14L1, RPL17, PDK4, TSC22D3, YME1L1, TTC3, GNA15, LIMD2, IFI30, KIF5B, PPP1R14A, PIK3R1, ERICH1, LRRFIP1, G3BP2, EIF4B, RNF19A, RSL1D1, ADA2, ARL5A, PDIA4, UGCG, HSPH1, WDFY4, BASP1, MACROH2A1, RPS14, RILPL2, FCHSD2, ADA, HIGD1A, MRPL51, COX8A, ZFP36, ODF2L, RPLP0, KHDRBS1, CLN8, SEC11A, KIF2A, PGLS, RPL37, LAD1, NDUFA9, CPVL, CALR, GSTP1, SIVA1, A1BG, RPS2, MAF, THEMIS2, ALOX5AP, SEPTIN9, VAMP8, CALHM6, IFNGR1, ANKRD22, MS4A6A, NAMPT, MYO1G, LIMCH1, HLA-DRA, GPX1, LMNB1, SRSF11, CCT2, CTSS, HLA-DRB5, ARL6IP4, FCER1G, NR4A1, HSP90AA1, RBM3, CST7, RPL37A, GAS6, RELB, IFITM2, SAT1, PTPRE, TMBIM6, TIMM8B, PLAAT4, SOCS1, MRPS6, TBC1D4, XBP1, CXCR3, QKI, MICOS10, MED26, HNRNPU, DRAM2, CEBPD, RGS10, SSR3, CEP350, TBC1D8, FCGR2A, CD3G, ST8SIA4, P4HB, ADISSP, CD81, MFSD1, RNF13, LAIR1, SERF2, SSR4, MAFF, TMEM258, RPL27A, LAPTM5, RANBP2, UCP2, MGST3, IL3RA, HLA-DPB1, MPEG1, ATP5F1A, GRN, RBMS1, RPS12, RPL19, PTGER4, CASP1, PPM1K, NACA, PHLDA2, MIS18BP1, MGAT4A, SH3KBP1, CHCHD10, ATP5MC2, CCL4, ZC3HAV1, CAPG, S100A6, MARCHF1, HERPUD1, STMN1, RHEB, RGS1, CBX3, DNAJB1, TCL1A, NFKB1, LPAR6, RPL24, WTAP, CYSTM1, ARGLU1, EIF2AK4, GBP5, RAB9A, ZFP36L2, CTSZ, VPS28, ACTG1, EIF3I, NR4A3, CHCHD2, AP3D1, MGAT1, ANKRD11, GAPDH, TGIF1, EEF2, UPP1, AREG, MT-ND2, NINJ1, GLUL, GLS, NPC2, FKBP5, ACTR3, ACOT9, RPS15, SMC4, FLNA, SEC61G, COMMD6, ENTPD1, ATOX1, TUBB, HNRNPAB, SDC4, LAMTOR4, ITGAE, CSF2RB, PRMT9, C6orf62, FOXO3, HEXB, RPL22, LEPROTL1, CLEC4C, TOX4, SLCO2B1, ARHGDIB, PICALM, MZT2B, NCOR2, IL18, SLC38A1, FAM107B, CD52, ATP1A1, HLA-C, PARK7, RPS24, HSBP1, TPM4, REL, EZR, JUND, PSME2, HSPE1, PTEN, CTSH, LYN, TPM2, LIMS1, CREM, RB1, ACP5, RPS5, SUMO2, S100A11, HSPA1A, DDT, LY96, PFDN2, NDUFC2, SUSD3, EIF3E, FYB1, NOP53, TUBA1A, VDAC1, RHOF, CLEC4A, CALM1, ID2, IDO1, CCDC88A, UVRAG, CLNS1A, RPL8, HNRNPA3, GLIPR1, TUBB6, CYTH1, S100A9, DUSP1, PSTPIP2, HMSD, PFKL, IL7R, DEK, IL2RG, PPP1R14B, TMEM176B, DNAJB9, AKIRIN2, CLEC2D, SSNA1, AP2S1, RFTN1, SOD1, GZMB, MZB1, ANP32E, CALM2, UBXN1, RPL38, GBP1, HNRNPD, CXCL2, CFL1, RABAC1, LYST, RAB10, LAMP3, S100A8, LMNA, BIRC3, HBEGF, COX5A, H3-3B, CXCL16, EMP3, PIM3, KDM2B, C1QB, CD69, NDUFB5, CYRIA, IRS2, MED30, MPC2, EIF2S3, BAG1, PTTG1, NRP2, CIMAP1B, MT-ATP6, DUSP6, TSTD1, ITGB2, RAC2, LY6E, GNG5, CTSL, CKS1B, RPS19, GIMAP7, EIF4A1, YY1, DNAJC7, SNRPF, SLA, CCL20, COX5B, SSBP1, S100A10, TBXAS1, CCL5, MALT1, SELENOF, SSR1, ATG101, LAMP5, PTPN1, LUC7L3, BLVRB, EIF5A, BATF3, BTF3, AKAP9, ATP5F1D, CPM, RPS23, SPPL2A, CYB5A, SERPINB9, ARL4A, SPG11, CTNNB1, SRSF10, RPL29, RPL13A, PLGRKT, TMEM147, ARL4C, RPL35A, SNRPD1, NAP1L1, SQOR, SYAP1, RPS6, IL32, RNF144B, RPL14, RPS3A, EEF1D, RPL21, COTL1, COXFA4L3, GAPT, SYNGR2, CADM1, MORF4L2, ATP6AP1, SMCO4, NDUFB4, NFKBID, COX17, COPE, WSB1, IFT25, FIS1, ZNF706, CCND3, TNFAIP6, POLR2E, RPS8, UBE2J1, TXN, SLC44A1, NOP10, LITAF, SELENOS, TOP1, MCM5, RNASEH2C, GRINA, GNAS, MAPKAPK2, YWHAQ, AAK1, UCHL3, HCLS1, UNC93B1, RPS15A, CTSC, H2AZ2, PRDM1, ANXA6, RPS20, NABP1, LILRB2, FTL, DDB1, TMA7, SHTN1, RPL36, ITGAX, ZMYM2, VMP1, PPP1R2, SLC25A6, PSMC6, PSMB8, BCL11A, EIF3D, SNRNP25, LGALS3, PDE4D, HNRNPA0, TAGLN2, BZW1, N4BP2L2, TMED10, ATP5MC3, JMJD1C, NUB1, KCNK6, ERP29, CLTA, CRIP1, RPS25, APLP2, UBC, CD2, LY75, SFT2D2, NDUFB1, ATRX, HNRNPA2B1, CPNE3, CKS2, PTMA, HLA-DRB1, CD74, CNPY3, LAP3, CHMP1B, HNRNPH1, ROCK1, PRCP, HES1, FSCN1, HNRNPUL1, ENO1, UBA52, MOB1B, TM9SF2, MT1X, CCL17, EIF3M, C1QA, ETV6, ANP32B, SLC7A7, HSPD1, ATP6V1H, CD68, UQCRH, COX7B, ASAH1, LAMP1, RHEX, SF3B5, TAPBP, CD36, SPIB, RAB21, SLC16A3, RNASE6, TOMM7, ARID5B, CASP4, DNASE1L3, NCF1, CXCL10, SOCS3, CCDC12, CD4, DCTPP1, APP, CORO1A, PSMD3, HMGB2, TRAM1, CD164, RPL3, HMGA1, CLNK, SELENOP, RPL5, SPN, MAP3K8, HMGN2, IL1R2, C3AR1, ACAA1, PABPC1, APEX1, AOAH, PLAAT3, GADD45B, CD302, CCNI, HMGN3, PABPC4, TMEM14A, CTSD, TMED2, IDS, COXFA4, JPT1, RPN2, BCL2L14, UQCRQ, CIB1, RPS27L, IFI16, GPM6B, SELENOK, HMGB1, NSMCE1, PIM2, RAB13, FCGRT, TYMP, ATP6AP2, SDF2L1, SERP1, MZT2A, PSMB3, TXNIP, CCL22, OTULINL, KLF2, APOBR, OPN3, NDRG2, RASGEF1B, CXCL8, ATF5, BHLHE40, FOSL2, MGST2, SET, MDM4, RAB32, RPL41, H1-2, ISG20, BNIP3L, PHB1, ANAPC16, MYADM, RPSA, VAPA, RPLP2, EBI3, NFKBIZ, PDE4DIP, POLR2J3, VSIR, TPT1, PLAUR, SIAH2, IVNS1ABP, HINT1, IL1RN, CARD16, EIF5B, RPL10A, DDAH2, PAK1, CD7, CNOT2, GYPC, COX7A2, MT-ND5, NECAP2, FEZ2, PLEK, PSMA3, COX7A2L, TKT, HNRNPM, UBE2F, CAPZB, FABP5, TPMT, HLA-DPA1, JTB, EEF1B2, CLEC10A, BUB3, CACYBP, BLOC1S6, H1-10, CEBPB, PKIB, GBP2, JAML, LDHA, TBL1XR1, MRPL18, CLK1, TOMM20, TUBA1C, NOP58, TRADD, MT-ND1, PTGES2, CCT3, CD55, TGFB1, DYNLT1, RPS11, NFKBIA, ARF6, ACTR2, TRAF4, SAMHD1, ATP5MF, BCLAF1, ATP5PF, C1QBP, ATP6V0B, RSRP1, SELENOH, PNISR, TNRC6B, VMO1, HAX1, TNFRSF1B, DNAJB6, EEF1A1, CD96, ERN1, RESF1, DSTN, CD33, EIF3F, NPM1, PTGS2, SNRPD2, FCGR2B, SNRPB, SSRP1, GRSF1, DNAJC4, RAD21, IRF2BP2, TAMALIN, MYO1F, PSMD4, PTPRS, INHBA, DENND1B, VDAC2, GPR171, PER1, SERPINB6, SRP19, PLSCR1, BAZ1A, GDI2, ATP13A3, ATF3, P2RY14, RPS26, IRF1, MT-CO1, PDCD4, DRAP1, RPS3, CTSB, BBLN, RPS7, RCN2, SMAP2, MVP, CFP, EIF3L, HLA-A, LGALS1, SEL1L3, RNF130, ERH, PTPRC, PPA1, ANKRD28, LCP1, ACTB, BRD2, RTRAF, RAB31, PRMT2, PPT1, HLA-DQA2, CD86, EVL, ARL6IP5, GPR183, PPIB, RPL32, TNIP1, AKNA, RBX1, RPL7, CANX, STAB1, PSMG2, SUMO3, PLIN2, FOSB, PMEPA1, LST1, RPL23A, LCP2, RPS27A, HSPB1, SLC25A5, SNX9, CCL19, GTF3A, TANK, RAP1A, RAB11FIP1, STK4, MT-ND4L, ANKRD12, CCR7, ARPC5, KLF6, LDHB, RACK1, FUS, CDC42SE1, SCT, GABPB1, NDUFS5, UBE2D2, TNFAIP3, SSB, CD63, CITED2, UBB, GUK1, GLRX, RAB11A, EIF6, SNRPG, LRRFIP2, GRAMD1A, CD209, MS4A4A, NSA2, CFD, OSTC, EDF1, CD1C, HEXA, C19orf53, RANBP1, PLP2, GSDMD, VOPP1, DERL3, SPCS3, CALM3, FYTTD1, ITM2C, CD274, BST2, RPL35, MAP2K3, HNRNPA1, NUCKS1, CXCL9, TRA2B, IL13RA1, MAP3K2, LPP, CELF2, ANXA11, PCNA, TUBA1B, COX7C, ZFAND5, BCL2L11, KMT2E, NCOA4, LYZ, CDC42SE2, ATP6V1G1, GLG1, TAF1D, ETV3, TNFAIP8, CXCL3, TVP23A, SAP18, NASP, VAMP5, RPLP1, RNASET2, CD40, HSPA1B, SERBP1, MNDA, MT-ND3, PTMS, SPAG7, CAMK2D, IER3, RPL36AL, PHIP, CSTB, PSME1, LYRM4, HLA-DMB, ZYX, FBL, UXT, USP15, RHOG, DBNL, RPL36A, ERCC1, IFI6, HSP90B1, KTN1, CD3E, CORO1C, PTP4A2, CD47, RPL10, CD59, MAF1, IL1B, PLAC8, MGLL, SLC2A3, LGALS2, NIBAN3, FKBP1A, MSN, RPL28, UBE2L3, JUNB, VASP, YPEL5, ATP6V1B2, SLC20A1, MEF2C, TIMM13, MDH2, NDUFA12, SRSF7, GPR65, RPN1, PSAP, GNS, SMIM26, TSPYL2, ATP5MG, ADAM19, RAC1, RPL39, IDH2, RPL31, SULF2, RHOB, RPS27, LSM6, RPS29, COA1, MMP9, PPIF, KDELR2, HIF1A, NDUFV2, INSIG1, IFITM3, CIAO2A, SRSF6, MTDH, PPP1R18, CIRBP, TUBB4B, BIRC2, HSPA5, GNAI2, RUBCN, TPP1, RPL13, AHCY, FERMT3, NECTIN2, MMP19, OFD1, ATP6V0E1, RPS17, MARCKSL1, TMEM50A, JCHAIN, RPL12, OSTF1, DDX17, NR3C1, PARP8, PRRG4, PFKFB3, PRELID1, EMB, EPSTI1, SH3TC1, TRIM22, AQP9, LDLRAD4, VIM, STMP1, RAN, RPL7A, RPL18, FKBP11, FCGR3A, ISG15, SRSF2, SRI, HOPX, EIF4A2, PHACTR1, MAP3K13, NDUFS8, PARP1, RGS2, SLC38A2, RHOH, ANXA5, RBM39, RAMP1, FOS, RASSF4, BRI3, IRF7, ACTN4, IFT20, SELENOW, CD83, RBBP4, C5AR1, PNRC1, DUSP4, RNPS1, SLC40A1, PPDPF, PIK3IP1, ARID5A, SOX4, PKM, CDC42, FPR3, DHRS7, PFN1, SMPD3, DAPP1, STAT4, C12orf75, NME3, DUT, SRGN, CLEC2B, SKAP2, C1orf54, SRSF5, TMEM50B, TMEM59, TGFBI, CD53, THBD, GCC2, B2M, MTPN, CHD9, LSP1, TPI1, CAST, N4BP2L1, STAT1, DCK, PCBP2, HLA-DQA1, HLA-DQB1, CKLF, CNOT6L, IDH3A, ARPC4, EGR1, MARCKS, PMAIP1, PPIA, MPHOSPH8, CCNL1, ITM2B, SELL, C12orf57, RNF149, SEC61B, TRABD, FAM177A1, MS4A7, RSL24D1, HNMT, CERS6, NDFIP1, TNFAIP2, FXYD5, STX11, TNFSF13B, UQCRB, CCL3L3, TMSB4X, YWHAH, CYTIP, BTG2, HLA-F, RNF145, EPC1, LIPA, PRDX1, RHOA, FBXW5, SARAF, PSMB9, PLD3, EDEM1, TAP1, ARHGAP5, SERPINA1, BLOC1S1, CD3D, FTH1, ARL8B, EVI2A, ENSA, PPP2R5C, CCT5, CSTA, ABRACL, CREBRF, TMED9, SERPINF1, RPL30, HAVCR2, CLEC9A, MT-CO2, RPL9, SEMA7A, ARPP19, RUNX3, IGBP1, DUSP2, NCKAP1L, RPS28, MRC1, ZNF267, LSM7, ITSN2, TMEM14C, G0S2, STK17B, RRBP1, MAP1A, MBNL1, RALA, NSD3, ATP5F1C, RASSF2, GCA, SAMSN1, LGMN, SELPLG, CREG1, ACAP1, ANXA2, ABL2, HMGN1, CYRIB, VAMP2, SERPINB1, PEBP1, CCNH, LILRB4, PEA15, DUSP5, BANF1, CYBA, GPR137B, HSPA8, CUTA, CEP68, RAB7A, TMT1A, CCND1, PRPF38B, STK17A, CSF1R, TPM3, DDX18, IFNAR2, PTGDS, C1orf162, MAFB, YBX1, ARPC3, KPNB1, H4C3, EIF1, CCNG2, AP1S2, LAMTOR1, CD207, FNIP2, TRA2A, GGCT, RAB8B, ZNF90, HCK, ARID4B, H3-3A, LSM8, ARAP2, CD99, GPBP1, MIF, POGLUT1, CCL3, ISCU, DDX46, ASAP1, S100A4, NMRK1, GADD45A, UPF2, DUSP22, SNAP23, PYCARD, CD200, ACSL1, ICAM1, ARLN, RPL27, TBCB, NET1, CCRL2, GSTK1, FCN1, FLT3, MYL6, FUZ, VSIG4, GABARAPL2, ANXA1, NFE2L2, RPL4, ATG3, CCL4L2, EFHD2, ATP5MJ, ETS1, OAZ1, SOD2, SSR2, IKZF1, RSRC2, BTG1, EHD1, CYBB, CLEC4E, NUCB2, CSF2RA, CHMP5, CCDC50, JUN, LY86, PDIA6, TYROBP, DDX24, PLA2G7, RPL18A, NICOL1, ZEB2, DNAJC15, NAAA, CLEC7A, NACA2, POMP, NUDT16, RORA, GK, CYB561A3, FAM133B, RPS4X, RPL23, KLF4, MANF, TIMM17A, RAB20, SPATS2L, BCL2A1, H2AZ1, ENY2, PA2G4, CACNA2D3, SPCS1, ARPC2, IGSF6, TSPO, SMG1, RTN4, IL15, PRDX2, CD84, SPG21, PAXX, TIMP1, ANXA7, MT-ND4, SH3BP5, KPNA2, ATP2B1, CD48, EREG, PPP1R15A, UQCC2, C1QC, TNFRSF14, TFRC, CAMLG, SYTL3, SLC31A2, CHD1, DDX5, INPP4A, TMEM14B, HLA-DQB2, ARRB2, SPOCK2, PQBP1, C11orf58, SFT2D1, ZFP36L1, SMCHD1, RPL22L1, RHOC, OST4, BRD4, SDS, UGP2, AIF1, ASB2, NOPCHAP1, FGL2, IFNGR2, SEPTIN6, MT-CYB, TYMS, SINHCAF, ETS2, SEC11C, CDKN1A, PDE4B, PFDN5, FCER1A, CD1E, PTPN6, AP3S1, LILRA4, BID, DDIT4, BLVRA, FMNL1, RPL15, CD44, ZNF331, HCST, FNBP1, MXD1, KDM6B, PRKCB, CARHSP1, RPA3, TRIM44, AKAP13, SPINT2, CD300A, SNX10, SEC62, ECHS1, WARS1, MCL1, RAB1A, TNF, IL4I1, CAT, PGK1, NKTR, RBMX, RNF213, PHLDA1, NME1, MT-CO3, SLC15A4, KYNU, CD14, RPL26, RUBCNL, HNRNPDL, PPP1CB, YBX3, MTHFD2, CAPZA2, IRF8, TMSB10, SPCS2, RPS9, UBE2D1, EML4, JAK1, PILRA, RPS16, CST3, SNRPE, HPS5, EVI2B, FAAP20, AKR1B1, LPIN1, NFKB2, RIPK2, CD1D, CFLAR, RPS4Y1, RPS21, RPL34, SNX3, DBI, OGA, DDX21, SH3BGRL3, THBS1, PTRHD1, EIF3H, FXR1, STAT3, LSM4, FAU, SLC7A5, PTCRA, ATF4, TRAF1, SPI1, MYL12B, RPS13, GSN, CNN2, RBIS, LAPTM4A, PIM1, ATP5PB, CLIC2, KCTD12, KLRB1, SRP14, GMFG, TCF4, ALDOA, AHR, RBPJ, MAT2A, HSD17B11, SUB1, HLA-DMA, RGCC, TSPAN13, CHAF1A, CCDC107, MYDGF, SF1, RPL11, PELI1, ATP5MC1, TRMT112, CLPTM1, SDCBP, HLA-E, GOLGB1, NCF2, ROMO1, SON, ATP5IF1, FOXP1, CD163, NLRP3, CCDC85B, MYBL2, LTB, SCPEP1, GSTO1, SMIM3, PLD4, FYN, TMEM123, RPL6, UTRN, ARPC1B, DAB2, SERPING1, KLF3, ALDH2, LGALS9, IRF4, OGT, GLIPR2, EIF4A3, NR4A2, PDIA3, CDK2AP2, YWHAZ, ELF1, EID1, CLIC1, IDI1, GPX4, TMED3, GPR157, WDR1, CYB5R3, CD2AP, CAP1, CXCR4, TMEM176A, MAP4K4, NDE1, ADGRE5, MYL12A, RPS18
Column: 41467_2025_57570_MOESM7_ESM.xlsx-Marker_genes_human_data_myeloid-gene

Genes (40): CD80, PTPRM, THBS1, IL6, AGRN, PROS1, SELE, TIGIT, ERBB2, EGF, NCAM1, IL1A, SPP1, FASLG, LIFR, MIF, FN1, IGF1, THY1, CD6, PTN, CALCR, VTN, SELL, FCER2, IL4, APP, TNFSF11, MPZ, NAMPT, VWF, SEMA3F, F11R, PTH, CD226, TNF, CD40, OSM, RNASE2, AGT
Column: 41467_2025_57570_MOESM9_ESM.xlsx-Fibroblasts_receivers_DARE12w-Pathway_name

Genes (35): IGF1, SEMA3B, PTN, RNASE2, PROS1, OSM, CD40, CALCR, THY1, IL1A, LIFR, VWF, TNF, FCER2, IL6, PTPRM, NAMPT, CD6, MIF, THBS1, SELE, IL4, CRYGC, F11R, VTN, FASLG, NCAM1, AGT, TNFSF12, APP, SELL, MPZ, SEMA3F, FN1, EGF
Column: 41467_2025_57570_MOESM9_ESM.xlsx-Fibroblasts_receivers_WT12w-Pathway_name

Paper: PMC11953319
